Paper: PMC9357053 (part 1 of 3)
Gene lists read by software from the paper's tables and supplementary files (Rummagene). Names were converted to human gene symbols, whatever the organism studied; row order is not kept.

Column: NIHMS1810045-supplement-06.xlsx-Secretory-gene
Caption: resolution parameters for both cell types. In both HBE and HNE datasets (Fig. S2, **Table S3**)
Genes (132): SLC25A6 CXCL17 LMO4 AQP5 SLC4A4 S100P S100A14 TNFAIP2 PPP1R14B ZG16B BPIFA1 C3 GPRC5A CLDN10 CDKN2B CHPT1 RIMS1 NR4A1 GABRP LYPD2 FGFR3 MAFF KRT7 LRRC26 RHOV TMSB10 DUSP5 TGM2 DDIT4 PIM3 S100A9 STEAP4 TFCP2L1 B4GALT5 AKR1C2 TCN1 SLC38A2 SGK1 SOX4 MDK TACSTD2 RDH10 MUC5B SLPI CPD NCOA4 MUC1 HPGD RASSF4 EPAS1 IGFBP3 VMO1 ATP1B3 ST6GAL1 ARRDC3 SACK1A HCAR2 CRYM PRSS8 ID4 CREB3L1 KRT18 GCHFR DUSP6 TMEM45A JUN TPM4 SLC26A2 LYNX1 CEACAM6 CP SCGB3A1 WFDC2 AGR2 ADI1 SCGB1A1 SPINT1 KLK11 CAPN13 NAMPT ADIRF NRARP FOXQ1 GRN TNFSF10 FOXN3 SPRR3 UPK1B CYP2F1 FABP5 CD55 ASS1 CTSC CX3CL1 SCNN1B PRKAR2B ID1 TMSB4X PLK2 MARCKSL1 LDHA HSPB1 HES1 TSPAN8 BPIFB1 F3 S100A4 RNF152 GCNT3 SDC1 FAM3D DUSP23 HLA-A CXCL6 HES4 PTGFR LCN2 TIMP1 XBP1 SERPINB3 CFI IER3 BTG1 FCGBP CDC42EP5 PRSS23 ETHE1 LY6E ATP10B FOS ATP12A ALDH1A3

Column: NIHMS1810045-supplement-06.xlsx-Ciliated_1-gene
Caption: resolution parameters for both cell types. In both HBE and HNE datasets (Fig. S2, **Table S3**)
Genes (571): IFT140 CFAP36 ECT2L BASP1 CBY1 SPEF2 OSBPL6 CDS1 HSPA8 SLC44A4 ST6GALNAC2 CFAP263 KNDC1 AGR3 CAPS PHGDH FBXW9 DUSP18 SMIM5 FAM184A CTSS SPA17 PLCH1 LRP11 CCDC88C RAD9A TTLL10 ITGB8 SPAG16 UACA JHY DNAJB13 FDXR RSPH14 TUBA1A RBM24 ARHGAP18 AKNA IFT57 FILIP1 CIB1 PLEKHB1 CFAP53 ENKUR SLC22A4 LDLRAD4 CDHR3 ZC2HC1C CIMIP1 RABL2A CCDC17 CST6 ODAD3 LRRC49 ORAI2 COL21A1 FAIM ARMC3 BAIAP3 TNFRSF19 RUVBL1 CCDC89 B3GNT5 S100A10 FRMPD2 KIF19 CLHC1 CES2 MYH14 DNAH12 KCNE1 AK9 SAXO6 MAP9 WDR19 DYNC2LI1 DRC12 ARHGAP39 ZNF273 MYEF2 DNAAF3 VWA3B CEP126 FUZ LIAT1 ACYP1 EFHB DYNLT1 TYMP DYDC2 MORN3 DYNC2I1 DIXDC1 DRC10 KIF3B ZDHHC1 MYB SYT8 CFAP100 GRIN3B B9D1 CFAP46 IFT46 SPATA18 CFAP47 MAPK15 TCTN1 MUC16 AGBL2 DRC8 KIF21A LRRC4 CFAP95 KIF27 SLC7A2 ECI2 ZC2HC1A NEK10 TUBB4B FTO CEP290 CEP162 DNAAF4 KRT80 FAM227A TSNAXIP1 CFAP57 CCDC146 DNAI3 P4HA1 TSPAN1 STK33 CC2D2A LMLN RSPH3 RIPOR2 MDM2 SULT1A1 FOXJ1 NUCB2 HSPA4L TMEM154 CFAP69 SNTN STX2 LRTOMT C6orf118 ZMYND10 CEP97 CSPP1 AK1 CFAP298 TTC29 CDC14A ADSS1 MAP6 PLPPR3 TMEM231 CCDC74B USP2 SAXO2 ODF2L SMPD3 MAPRE3 SMPD2 C11orf97 AK8 DNALI1 TFF3 EFHC2 CFAP210 CARS1 TEX9 IQCE TAGLN2 CIBAR2 HYDIN JAG2 WDR49 PALMD CCDC30 TM7SF2 STMND1 HSPBP1 GSTA3 C10orf95 ARL3 IQUB DNAH5 RFX2 ANKMY1 ALOX15 TMEM67 CFAP299 SPACA9 FAM216B PCM1 TIPE1 CYB561A3 DRC2 SLC4A11 DNAH3 LRRC56 RAET1E KIF9 WRAP53 DYNLT5 KIF6 SLC6A6 CYSTM1 ALMS1 DNAI7 WDR93 LRRC10B CFAP74 SPAG8 CATSPERD SYNE1 CAPS2 DZANK1 GAS2L2 IFI27 UBXN10 IGFBP7 TSPAN19 ERBB4 EZR PLTP GCC2 CFAP70 DRC4 DPCD CDKN2A CFAP43 C11orf16 HIPK1 MAP3K19 TMEM190 ANKRD36 CCDC39 IFT56 COPRS CRACDL MORN2 IQCH TSGA10 PPP1R42 IFT38 IFT122 IK ANKRD37 CFAP52 FANK1 CCDC191 CAPSL OSCP1 PPP1R14C VWA3A PRR29 OMG MIPEP CIMIP2B CATIP SPMIP6 EFCAB6 TUSC3 ST3GAL6 PIH1D2 APOBEC4 LRRC73 C22orf15 TOGARAM2 FAM47E C1orf141 ATF7IP2 PSCA CCDC69 IFT22 MORN5 PACRG DRC9 DYNLT2B PRDX5 FAM229B UCP2 CFAP251 KDM1B CFAP107 SPATA17 RP1 DRC7 TPPP3 CLGN ERICH3 CLDN3 DNAAF11 C2orf81 UBXN11 MAP1A SSBP4 CLXN DEGS2 NHLRC4 CCDC180 CCDC34 RIBC1 DRC11 CDHR4 DYNC2I2 WDR54 ANXA1 KCNRG PRR7 CFAP96 DNAI2 RAB36 CFAP221 CYB5D1 RCAN3 MOK ABCA13 LRRC23 NPHP1 LRWD1 C7orf57 SPAG1 SFXN3 DZIP1L C21orf58 POU2AF1 WDR38 RPGRIP1L SAMHD1 ANKRD45 DNAH10 GSTA2 FHAD1 HACD4 ATP5IF1 RABL2B ANKRD42 HSPH1 TEKT2 BAALC CCDC170 KLHDC9 HOATZ RFX3 CFAP65 BCO2 MDH1B IFTAP AKAP14 RPA3 MLF1 DNAH2 EFHC1 IGFBP2 CCP110 CIMAP3 C20orf96 GPR162 DENND6B CFAP300 IFT25 UFC1 TMEM212 BEST4 DNAJA4 CRIP1 NQO1 ODAD1 IFT88 ANKUB1 DCDC1 CCDC190 ALDH1L1 RSPH1 RBM38 LZTFL1 CKB ROPN1L PLAAT2 ALDH1A1 CFAP44 DTHD1 SMIM22 CFAP184 DNAL1 SPEF1 CCDC40 TMEM107 EFCAB10 LRRC46 ICA1L ZNF440 GBP6 CEP83 NWD1 DZIP3 IFT54 DYNLL1 CYP4B1 SPATA6L DZIP1 CFAP91 DMKN PPIL6 EPPK1 DNAH6 GET1 AHNAK2 PSENEN MNS1 SMYD2 LRRC71 SPAG6 CCDC74A PROM1 CES4A LCA5L SLC27A2 SPATA6 GDA CIMAP1B FSD1L LDLRAD1 NUPR1 GSTA1 DNAAF1 LRRC34 ENKD1 PIERCE1 ODF2 SPATA33 IGFBP5 CABCOCO1 NUDC IFT81 FAM81B AK7 TEKT1 PLAC8 CEP41 RSPH4A CFAP73 DNAI4 CROCC CFAP157 MRNIP DLEC1 HAGHL RPGR CCDC78 ADGB ENDOG IFT172 MORN1 ENPP4 RRAD CD164L2 SCGB2A1 IFT74 NME5 ERICH5 IFITM10 GIPR NME7 WDR90 DNAAF6 TOGARAM1 SANBR BBOF1 SPAG17 REC8 ALDH3B1 DIAPH2 RUVBL2 FAM161A TTC12 DYNLT4 CFAP144 ALDH3A1 CFAP45 DNAH9 MGLL DYNC2H1 DAW1 CCDC181 CFAP276 ARMC9 RBKS STOX1 DRC3 PHTF1 CIMIP6 CCDC80 PLEKHS1 VSTM2L DNAH7 C12orf75 HSP90AA1 UBAC1 MS4A8 TMC5 KIF3A CFAP77 TP73 DRC1 CCN2 CCDC157 PPOX DNPH1 RGS22 HS3ST6 LRRIQ1 CLU NEK11 AKAP9 DCDC2B IFT43 PKIG ANKRD66 CALM1 CERKL CFAP58 ZNF487 PTGES3 PSIP1 CCDC33 TMEM232 KCTD12 HILPDA SQLE CLMN CTXN1 MPDZ KLHL6 DNAI1 EFCAB12 CFAP119 CFAP126 DNAH11 ZBBX CNTRL P4HTM POLR2I GON7 IFT27 ODAD2 PLEKHG7 HMGN3 SLFN13 CFAP54 RSPH9 CETN2 DYNLRB2 LCA5 TTC21A CFAP90 METTL27 SORBS2 RIBC2 MAK CES1 ADH7 STOML3 B9D2 TTLL7 FBXO15 SPATA4

Column: NIHMS1810045-supplement-06.xlsx-Basal_1-gene
Caption: resolution parameters for both cell types. In both HBE and HNE datasets (Fig. S2, **Table S3**)
Genes (97): SAMD9 S100A8 SERPINB5 EPAS1 PRODH TXN HMGA1 KRT4 NOTCH1 PPP1R14B LRRC8A TM4SF1 CLCA2 RAP2B TYMS ZYX DSG3 SFN LYPD3 CDC42EP5 GALNT5 SDC1 CTSC SPRR1B SERPINB1 LDHB SACK1A SLC38A2 CYP1B1 JAG1 HES4 SPINK5 RHOV TNS4 KLK11 LDHA ID1 AKR1C3 CD44 ADH7 GADD45A CLDN1 CCND1 CSTA NECTIN1 PTMS PROM2 ARL4D EIF4EBP1 RACK1 ITGA2 ETHE1 GSTA4 S100A9 CLCA4 PHLDA2 CRABP2 MT-ND6 CAVIN2 POLD4 KRT23 SERPINB3 RBP1 EEF1B2 RAB27B PKP1 BHLHE40 SLC25A6 KRT5 EGR3 ENO1 FGFBP1 LGALS7B SERPINB13 TNFSF10 GAPDH ALOX15B TACSTD2 DAPL1 NRARP TRIM7 FBLN1 S100A16 S100A2 HSPB1 LAD1 LY6D TK1 AQP3 FRMD6 STMN1 AKR1C2 DSC3 CENPW S100A14 TMEM40 ATP1B3

Column: NIHMS1810045-supplement-06.xlsx-Ciliated_2-gene
Caption: resolution parameters for both cell types. In both HBE and HNE datasets (Fig. S2, **Table S3**)
Genes (38): NEK10 ODAD1 FRMPD2 RAD9A RSPH3 DNAH5 DYNC2H1 CCDC146 NWD1 RFX3 CDHR3 CCDC17 DNAAF1 DNAH7 CFAP43 CFAP157 SPEF2 ZBBX CFAP54 SPAG17 CCDC190 CEP126 CCDC30 CFAP91 CFAP44 HYDIN FAM227A MS4A8 GSTA2 RP1 DNAH11 PROM1 CFAP70 SYNE1 ERICH3 CCN2 ABCA13 AKAP9

Column: NIHMS1810045-supplement-06.xlsx-Ciliated_3-gene
Caption: resolution parameters for both cell types. In both HBE and HNE datasets (Fig. S2, **Table S3**)
Genes (140): DUSP18 AK9 DZIP3 P4HTM ANKUB1 C11orf16 SORBS2 BEST4 PLEKHG7 CFAP157 LRRIQ1 CFAP47 DNAH10 TCTN1 CFAP65 UACA COL21A1 DNAH12 SFXN3 CDHR3 DNAI1 CFAP54 CCDC17 DYNC2H1 DNAH5 ADGB HAGHL DNAH11 TYMP ANKRD36 CES4A ERICH3 MOK FRMPD2 SLFN13 LRRC23 AGBL2 SANBR CFAP69 TOGARAM1 CCDC78 DTHD1 NPHP1 STK33 DIXDC1 SPAG16 VWA3A CSPP1 MS4A8 PROM1 CFAP70 CFAP251 DNAH9 DNAAF1 TTLL10 TSGA10 DRC3 SLC44A4 GCC2 HYDIN CFAP91 DZIP1L ODAD1 CCDC190 KIF27 DLEC1 CFAP43 SPAG17 IFT172 FAM227A IFITM10 CCDC30 DCDC1 ICA1L CFAP44 DNAJA4 SPEF2 FANK1 PRR29 PLAC8 NWD1 CCDC40 CCDC39 CLHC1 DYNC2I1 SPATA6L ARMC3 TTC21A MUC4 FHAD1 CEP290 CCDC180 CDHR4 C6orf118 RABL2B PLEKHS1 ODF2L DNAH3 AKAP9 C21orf58 GIPR WDR90 CFAP46 CEP126 SYNE1 CD164L2 ANKRD36C TMC5 ZNF440 NEK10 MAPK15 CCDC146 AKNA TMEM231 ABCA13 IFT38 PCM1 RAD9A EFHC1 DNAH6 CROCC DZANK1 SPAG8 WDR49 CFAP100 RSPH3 RPGRIP1L IFT27 UBXN11 ZBBX DNAH7 ZNF273 SAXO2 RFX3 TMEM67 MUC16 MAP3K19 TOGARAM2 RP1 CLMN

Column: NIHMS1810045-supplement-06.xlsx-Basal_2-gene
Caption: resolution parameters for both cell types. In both HBE and HNE datasets (Fig. S2, **Table S3**)
Genes (223): FGFBP1 LGALS7B CAVIN1 BCAM LYPD3 MMP2 TIMP3 MYL9 LAMB1 FST TIMP1 ZFP36L2 SLC25A6 IGFBP2 LMO3 DLK2 AQP3 COL17A1 ANGPTL4 C1QTNF12 TUBA1C IFITM3 LAD1 PLP2 TENM2 KRT14 FABP5 MAF AHNAK2 DAPL1 TMSB4X ECM1 SPRR1B MT2A TMSB10 ALDOA FGF1 COL12A1 AMOTL1 FSCN1 NRP1 DKK3 LDHA SLC38A5 PLK2 PPP1R14B LGALS1 PALMD IGFBP3 ITGB4 ETHE1 NT5DC2 WNT10A SULF2 PLAU CALD1 GJB2 TPRG1 KRT6A CLMB CSTA MT1E NOTCH1 CD109 MMP28 TP63 FHL2 LFNG CXCL2 GRN RACK1 FERMT1 CYP26A1 FAT2 SFN PMEPA1 SACK1A FBLN1 EREG MRC2 CRABP2 CLDN1 RBBP8 SLC38A2 CLCA2 LAMA3 ITGA3 GADD45A FYB1 TUBB6 PHLDA1 NME1 S100A8 SLC7A5 ARL4D TUBA4A HSPB1 ATP1B3 AKR1C3 LY6D ITGA2 TMEM40 TGFBI FBXO32 DSC3 CLIC3 KRT23 SH3BGRL3 IGFBP7 HOMER3 CYP2S1 KRT15 PTTG1 JAG1 MMP13 FLNA PDPN TPM1 ID1 STMN1 CPA4 ENO1 TAGLN GALNT5 HSPA4L GPNMB WNT4 PKP1 DSG3 CD44 VEGFA CDH3 GJA1 TNS4 CCND2 FADS1 LAMB3 MT-ND6 CRYAB LDHB LRRC8A SEMA5A COL27A1 S100A2 TUBB COL7A1 TNFRSF12A CCN1 ST6GALNAC2 SERPINB13 H1-3 THBS1 VSNL1 SERPINB5 CAVIN2 FN1 ITGB6 TNC TP53AIP1 ASS1 TGFB2 S100A10 TREM2 MARVELD1 S100A14 FRMD6 SPON2 AKR1C1 TPM2 SPINK5 MYC SCD CDH6 S100A16 MMP10 SDK2 IGFBP6 NSG1 KRT5 VIM CA12 MMP9 CAVIN3 HTRA1 ALDH3A1 KRT17 CDH13 SNCA CXCL14 TINAGL1 HMGA1 KRT16 ZC3H12A ZYX SESN3 HMGB3 ERRFI1 DST GMNN ADH7 IFNGR1 JAG2 LOXL4 RBP1 HBEGF EEF1B2 SEMA3C RRM1 AKR1B1 CCDC3 CAV1 SERPINE1 INHBA FOXE1 PTMS CALML3 ITGA6 CYB561A3 LAMC2 DSC2 MT1X GAPDH SLCO3A1

Column: NIHMS1810045-supplement-06.xlsx-Ionocytes-gene
Caption: resolution parameters for both cell types. In both HBE and HNE datasets (Fig. S2, **Table S3**)
Genes (127): PTGER3 HES6 DST MT-ND6 LAMB1 KRT8 CEL HMGB3 POSTN PTMS PTMA STMN1 TMSB4X FOXI2 ATP6V0D2 ENC1 CFTR NEURL1 KCNE4 CXCL14 CAMK2B ADGRF5 TMPRSS11E PTGS2 NCOA7 SEMA3C ATP7A PLCG2 BCL2 LMO3 CLNK BTG2 DSC2 IGF1 NRIP3 UBE2S MARCKSL1 SNCA DGKI ATP6V1B1 CLCNKB PHLDA1 CA12 IQGAP2 THEMIS2 DDX4 KRT18 ID2 AKR1B1 NREP SLC25A6 TMEM61 TUBB FBXO32 TFF3 STAP1 ATP2A3 GABRB2 ITIH5 FAT3 GAPDH FHL2 THBS1 NGFR PXDN EFHD1 MUC20 SOX4 SDC2 LTBP2 ADI1 TPM1 SRM SCN9A ATP6V1G3 PDE1C SCUBE2 KIT KCNMA1 CLMB ARNT2 SCD NCALD ASCL2 SCNN1B SFTPB TFCP2L1 MAL JAM3 AZGP1 BPIFA2 MAB21L3 LGALS1 BEST3 RARRES2 TM4SF1 STAC2 RASSF6 MME LDHB ASCL3 RNF152 CDA NICOL1 LDHA ANK2 MXD1 HOMER3 SLC43A2 TIMP2 FAM43A CENPW RBP1 FOXI1 SORL1 DMRT2 HEPACAM2 DAB1 ITPR2 SLC12A2 PPP1R14B PROX1 SLC35F3 NCAM1 SLC16A10 ADCY5 SCG2

Column: NIHMS1810045-supplement-06.xlsx-RDC-gene
Caption: resolution parameters for both cell types. In both HBE and HNE datasets (Fig. S2, **Table S3**)
Genes (175): MYB CFAP96 CCDC74A RAMP1 NUDC FOXN4 DRC4 ARL4C WDR19 JHY CDK2AP2 HMGB3 PIERCE1 TMEM106C PAQR4 TYMS CCDC74B PTGES3 HOATZ CFAP184 CALM3 KIF24 NUSAP1 EZH2 RUVBL1 MUC1 BRCA2 TSPAN2 TTK HSP90AA1 BRCA1 CKS2 FANCI CCDC18 MDM2 HES6 PTMA STIL CDKN1A MAK RPGRIP1L MOK SEMA5A DGCR6 MCM3 ANLN CYP2S1 RRM2 DBF4 DNAL1 SPATA33 CENPH MUC5B ERCC6L NEK2 KIF23 UBE2T CENPW LZTFL1 ORC6 HIPK1 NFKBIZ AURKA TOP2A ORAI2 CPAP CEP41 TCTN1 HELLS NEURL1B TUBA1B HMGN2 CCNB1 CNTRL NEK11 H2AX NCF2 YWHAH STMN1 NOP56 MARCKSL1 ANKRD37 CENPF ATAD5 SLFN11 MT2A MELK DTL RAB36 NME1 CENPM NUCB2 FAM227A DHFR SMC4 CEP120 CFAP90 TTC12 ALG14 ZBTB21 CCP110 E2F7 MCIDAS TIPE1 CKS1B PLK4 BUB1B LRRC26 CFAP126 CCDC88C ISYNA1 BTG3 CEP152 CEP126 SPEF1 CCDC181 MEX3A KIF20B LYZ IFT22 ADGRB2 USP13 RIBC2 CDC20B LCK MYCL RANBP1 CFAP263 MCM7 CEP128 TAGLN2 BBOF1 FOXJ1 SMC2 DEUP1 LRRIQ1 IFT38 MAD2L1 CDT1 AKAP9 ALMS1 CCNO CCDC34 PTTG1 POC1A PCM1 H2AZ1 ACTN1 SRM NETO2 DYNC2LI1 DNAH7 HYLS1 RPGR TUBB CEP78 MT3 ZWINT CCDC191 NPHP1 ODC1 POGLUT3 CDK1 CDKN2A COPRS BPIFB1 KIF9 NT5E ZNF440 CLXN PSIP1 ENO1 ALDOA ECT2 SGO2

Column: NIHMS1810045-supplement-09.xlsx-Secretory-gene
Caption: types within 10 principal components (Fig. 4A) distributed across the canonical clusters (Fig. S7, **Table S6**)
Genes (77): TFCP2L1 BPIFB1 MUC1 HLA-C NCCRP1 FUT2 PTGFR CD55 ATP1B1 CD74 ADIRF TCN1 CRYM PIGR ZG16B SGK1 CYP2F1 PRSS23 WFDC2 VSIG2 CP S100A4 ATP6V1B1 WNT5A CXCL17 SCGB1A1 PRKAR2B SCNN1A PRSS8 S100A9 ID4 SCGB3A1 ATP12A CX3CL1 CDC42EP5 SERPINB3 MESP1 GCNT3 LRRC26 NCOA4 S100P LYPD2 ARHGDIB MARCKSL1 TSPAN8 PI3 ADAM28 LCN2 HLA-A CCNO HLA-B CREB3L1 CTSC GABRP GPRC5A SOX4 ALDH1A3 XBP1 MSLN CEACAM6 RDH10 CHKA FCGBP SLPI MDK FAM3D KRT7 TMEM37 RHOV FOXQ1 ATP10B HES4 AQP5 VMO1 SERINC2 STEAP4 F3

Column: NIHMS1810045-supplement-09.xlsx-Ciliated-gene
Caption: types within 10 principal components (Fig. 4A) distributed across the canonical clusters (Fig. S7, **Table S6**)
Genes (564): CFAP221 EFHC1 ERICH3 OMG IGSF10 GCLC WDR93 CCDC191 DAW1 DMKN PPOX RAET1E ANKMY1 CFAP69 COL21A1 KCNRG GAS2L2 PLAAT3 BCAS1 VSTM2L CSPP1 TMEM154 FAM229B FAM81B CDHR4 NCALD RABL2A TPPP3 SPATA6L CLMN CCDC181 MLF1 KIF19 AK1 PIH1D2 CCDC74B EZR CFAP144 DNAAF4 BEST4 PCM1 MORN1 IFT27 NQO1 TMEM232 ARL3 RSPH9 HSPH1 AHNAK2 ZMYND10 WRAP53 CIMAP1B CFAP46 RPGR CES1 CFAP210 EFCAB10 PRR7 AGBL2 CEP41 HS3ST6 CABCOCO1 CFAP100 B9D1 DNAH6 CAPS BAALC C6orf118 RAMP1 IQUB ODF2L PLEKHG7 CCL15 MUC16 SMPD3 CCDC74A CYB5D1 FBXW9 NME5 CDC14A ARHGAP39 BASP1 BCL2L1 HHLA2 C22orf15 HSP90AA1 HIPK1 PALMD P4HTM FBXO15 CCDC60 EFCAB6 CCDC34 DLEC1 CCDC17 CFAP126 CYB561A3 CFAP57 DYDC2 CAPS2 CEP290 EPPK1 TTC29 PSIP1 ALDH1L1 SNTN ICA1L FAM161A DCDC1 RSPH14 SQLE GDA FOXJ1 C2orf81 OSCP1 FTO DNAI1 MAK TP73 LRRC10B NEK11 LRRIQ1 SLC22A4 SCGB2A1 AKAP9 ATF7IP2 NUCB2 DNAH7 POLQ TSPAN1 CFAP298 CFAP58 KIF27 IFT25 CCDC39 SCARF2 TCTN1 ODAD2 APOBEC4 CFAP36 B9D2 CFAP53 RIBC1 GON7 CFAP96 ENKD1 SORBS2 ROPN1L CIMIP2B CCDC146 SPAG16 TNFRSF19 DYNC2I2 DNAH5 SSBP4 SYNE1 WDR19 TMEM67 ODAD3 NWD1 IFT43 KIF21A CIB1 IFT122 CIMIP6 DNAAF11 HACD4 CFAP119 LRRC23 TSPAN19 CCDC78 EPHX1 IFT54 HYDIN HOATZ MYEF2 CERKL CFAP263 CFAP45 KCNE1 NEK5 MDM2 DYNC2I1 C21orf58 SAXO2 SPATA17 FRMPD2 OXTR GRIN3B POU2AF1 DYNLT4 IFT46 DZIP3 ANKRD37 RSPH1 FSD1L PLAC8 DZANK1 CFAP91 SPAG17 ANKUB1 PPP1R42 PKIG DRC9 EFHC2 SAMHD1 TMEM190 DNAI4 ANKRD36 CATSPERD DIAPH2 CEP162 DYNC2H1 KIF3B CDKN2A CFAP47 ATP5IF1 AKNA ADGB ALOX15 ZBBX CKB RPGRIP1L TMEM212 SPAG1 STOX1 DNAL1 C20orf96 SFXN3 TTC16 SPATA33 WWC1 RUVBL1 DUSP18 CLDN3 LRTOMT MDH1B KIF3A STEAP3 NME7 MYB LRRC73 TYMP DNAH12 KIF9 GIPR NEK10 LIAT1 MAPK15 GSTA3 STMND1 DRC1 ULK4 CFAP184 IQCH SPEF1 TMEM107 CCDC33 PGM2L1 DNAAF1 CCN2 COPRS MPDZ GSTA1 AK9 CAPSL DRC8 FHAD1 CFAP43 TEKT4 RGS22 DRC3 FAM227A BCO2 LRRC61 METTL27 CC2D2A ALDH3B1 ADH7 CHST9 SMPD2 B3GNT5 CYP4B1 CDS1 KLHL6 CIMIP1 RFX2 IFT140 CYSTM1 LDLRAD1 KCTD12 DNAI3 ODAD1 CFAP54 SLC7A2 IFT38 ST3GAL6 VWA3A TUBB4B TRIP13 MORN2 CCDC180 CFAP107 MUC15 LRRC4 ERICH5 UBXN10 SPA17 PIERCE1 ALMS1 GSTT1 DYNLT5 SPMIP6 CFAP95 DNAAF3 DRC12 SPAG6 PACRG RIBC2 CLU SPATA18 IFI27 C1orf141 CEP126 FAM47E RSPH3 DNAH3 IFT74 CFAP300 LZTFL1 C11orf16 CTSS RFX3 TUBA1A MAP3K19 HILPDA RAB36 DRC7 DTHD1 CIBAR2 IK ITGB8 UBXN11 TTLL10 MNS1 LCA5L SPATA6 BBOF1 DZIP1L TEX26 DNAAF6 AGR3 ARHGAP18 C12orf75 TEKT2 CARS1 AKAP14 CFAP90 TACC2 DYNLL1 TSNAXIP1 RRAD IFT172 DNAJB13 PLTP CFAP77 PSENEN ALDH3A1 FILIP1 STOML3 OSBPL6 LRRC34 EFCAB12 CFAP70 PSCA LRWD1 ANXA1 SLFN13 CCDC80 RIPOR2 TEKT1 CCDC190 CD164L2 CFAP44 PLEKHB1 SAMD15 CFAP65 DNALI1 DNAH11 PLCH1 WDR90 TXNRD1 TMC5 VIM ARMC2 CFAP299 TTLL7 HAGHL LRP11 CFAP52 IGFBP2 DZIP1 MRNIP SPAG8 MYH14 IGFBP5 NHLRC4 TIPE1 MORN3 DRC11 KCNE3 ENDOG JHY IFT22 CIMAP3 MUC4 MAP9 CLIC6 CNTRL PRDX5 DYNLT2B LRRC49 LRRC56 WDR49 DYNLRB2 CFAP157 NUDC SPACA9 FANK1 CCP110 DHRS9 CRIP1 DNAH9 ABCA13 DNAI2 GPR162 ENKUR GSTA2 DRC4 IFT57 ANKRD66 BBS5 PROM1 WDR54 FAM216B IFT88 ANKRD42 IFT56 DRC2 IRF1 TTC21A ZC2HC1A PLAAT2 UCP2 CCDC69 CFAP276 MORN5 TSGA10 LXN BAIAP3 CCDC89 C7orf57 SDC4 CCDC30 PHTF1 ECT2L CCDC170 UFC1 PLEKHS1 RSPH4A ZNF487 LRRC46 LCA5 CBY1 MYLK CALM1 DPCD SYT8 CROCC RGCC LMLN CES4A AK7 IQCE DCDC2B RBM24 CETN2 PRR29 VWA3B CFAP74 MRLN TOGARAM2 MAP1A SMIM22 IFITM10 IFT81 LRRC71 ZNF273 HSPBP1 PLPPR3 STX2 FDXR SLC6A6 SMIM5 SPEF2 RABL2B DRC10 MAP6 CLHC1 ARMC3 PPIL6 DNAJA4 CCDC81 CRACDL CPLANE1 CLXN HMGN3 DIXDC1 ZDHHC1 STK33 ORAI2 EFHB CST6 SPATA4 SULT1A1 ENPP4 CEP83 RP1 KLF2 ZNF440 CFAP73 CFAP251 KNDC1 RUVBL2 MARCHF10 RAD9A CDHR3 ERBB4 TMEM231 MS4A8 C11orf97 DNAH10 CCDC40 JAG2 CITED2 SANBR CFAP161 NUPR1 NPHP1 CATIP IFTAP P4HA1 USP2 DNAH2 CTXN1 LAYN TEX9 CTNNAL1 ZNF474 DNAI7 MOK IGFBP7 DENND6B WDR38

Column: NIHMS1810045-supplement-09.xlsx-Basal-gene
Caption: types within 10 principal components (Fig. 4A) distributed across the canonical clusters (Fig. S7, **Table S6**)
Genes (90): IGFBP6 ENO1 TRIM7 PHLDB2 CTSD S100A2 AKR1C1 KRT5 S100A14 KRT6A CSTA HMGA1 FABP5 MMP28 S100A10 SDC1 KLK10 CHI3L1 FGFR3 CYP26A1 EIF4EBP1 CENPH GAPDH ATP1B3 AKR1C2 CAV1 PTMS MT1E TNS4 CD44 TIMP1 ZYX MT1X TINAGL1 ADH7 ARL4D LOXL4 CLDN1 ITGA2 COXFA4L2 NECTIN1 HSPB1 FHL2 PLP2 SH3BGRL3 CCND1 STMN1 CRABP2 TMEM40 LGALS7B SERPINB5 FXYD5 GSTA4 DAPL1 LAD1 DSC3 LDHA SFN ALDOA SCD COL17A1 FRMD6 ATP5MC1 JAG1 CENPW MT2A LRRC8A CLCA2 LGALS7 TP63 SPINK5 TUBB6 FGFBP1 TIMP3 CLMB KLK11 TXN DDIT4 KRT18 SERPINB13 ITGA6 FAT2 PKP1 RBP1 KRT15 PPP1R14B TPM2 AQP3 SERPINB4 S100A16

Column: NIHMS1810045-supplement-09.xlsx-Basal-like-gene
Caption: types within 10 principal components (Fig. 4A) distributed across the canonical clusters (Fig. S7, **Table S6**)
Genes (267): CRCT1 S100A10 CD109 FSCN1 JAG1 SNCG GAA TIMP3 KRT15 CDH6 SERPINF1 PXDC1 RBP1 SERINC2 EFEMP1 FRMD6 HMGA1 SCD PLP2 GPX3 GPNMB CD44 JAG2 TIMP1 COL16A1 S100A8 INSIG1 CST6 NCOA7 MMP2 CAVIN3 KRT16 MMP9 ACTN1 LAMA3 TNC IER3 TINAGL1 CDA NR1D1 MFGE8 LYPD3 BHLHE40 ITGA3 CALD1 USP31 FSTL3 LY6D PMEPA1 FERMT1 MRC2 ITGAV AHNAK2 RND3 SERPINB13 CYP2S1 IGFBP7 IGFBP6 TFPI2 IGFBP3 CLMB TP63 SIK1 CAV1 G0S2 SLC2A1 DSG3 NECTIN1 ZFP36 PHLDA2 FYB1 NFKBIA KRT6A S100A2 ETS2 LDLR CRABP2 HTRA1 HMGB3 KLF10 GJB2 LDHA IL1RN SACK1A STATH LRRC8A LAMB3 CTSH CAVIN1 KLF9 SPRR1B DST MYL9 SPRR2A PLK2 PRSS3 CDH13 PSAP ZC3H12A PHLDB2 PLAUR CDKN1A NDRG1 ERO1A TMEM40 APP MT2A ZBED2 ALDOA IFRD1 SFN GPRC5A CDC42EP3 LGALS1 TNS4 SERPINE1 SERPINB5 TYMP KCNMA1 LAMC2 FGF1 RHCG LAD1 CDKN2D GJA1 FHL2 PLPP1 CCN1 FN1 ST6GALNAC2 MT1X AKAP12 EDN1 DDIT3 KRT23 LOXL4 FLNA PPP1R15A CLIC3 SNAI2 TNFRSF21 MSMO1 HSD17B2 IGFBP2 KRT17 KRT5 BCAM CCND2 KLF6 COXFA4L3 S100A14 EMP3 ADAMTS1 IFITM3 ITGA2 KRT14 SERPINB4 BTG3 BCL2A1 HBEGF ITGB4 ATP1B3 ANGPTL4 TGFB2 ITGA6 HOMER3 PTHLH GALNT5 MSN F3 CLDN1 SPIRE1 SOX4 SPRR2E TUBA1C FJX1 TMSB4X TGFBI SDC4 TUBB6 FBLN1 TPM1 HMGCS1 ZYX PALLD TENT5B CAMK2N1 GAPDH SERPINB7 DHCR7 PNLIPRP3 SOCS3 WNT10A PDLIM7 ECM1 SDCBP2 EGFR SH3BGRL3 PHLDA1 GADD45B TUBB PLAU HIF1A AVPI1 RAP2B APOE EREG SPRR1A DUSP5 FXYD5 NPC2 MMP28 LGALS7B UPP1 ARL4D INHBA ITPKC VIM HSPB1 LBH ARL4C COL7A1 DSC3 PRNP CCND1 ZFP36L2 COL17A1 PTMS S100A16 SPRR2F PRSS8 GADD45A CDKN2B EBP SLC3A2 TGM1 MAFF CDH3 MMP13 STMN1 HLA-A ITGB6 SULF2 DSC2 WNT7B SLC6A8 HES1 DEFB1 ACTB IDI1 IRS2 THBD VEGFA IL36G FBXO2 ERRFI1 HCFC1R1 FAT1 SPRR3 RAB32 TPM2 TGM2 FGFBP1 TNFRSF12A LEMD1 PIM1 SLC13A5

Column: NIHMS1810045-supplement-09.xlsx-Ionocytes-gene
Caption: types within 10 principal components (Fig. 4A) distributed across the canonical clusters (Fig. S7, **Table S6**)
Genes (39): HMGB3 CENPW MARCKSL1 USP13 NICOL1 CEL TYMS AZGP1 PSIP1 HIF1A HES6 CDC20B STMN1 CCDC18 DMRT2 FOXI1 H2AZ1 TMEM61 TFF3 SMC4 UBE2T MYB FOXN4 CENPM ANLN ASCL3 NETO2 TUBB PPP1R14B HOMER3 CDC20 MARCKS MCM7 AKR1B1 PHLDA1 BCL2 HEPACAM2 SOX4 KIT

Column: NIHMS1810045-supplement-07.xlsx-Secretory-gene
Caption: both cell types. In both HBE and HNE datasets (Fig. S2, Table S3 and **S4**)
Genes (113): ST6GAL1 ZG16B ATP10B CIB2 RAI14 MSLN CRYM PSCA WFDC2 PI3 MUC1 TSPAN1 MGLL CLIC3 DUSP1 NUDT4 CAPN13 MUC16 NDRG2 LYPD2 S100A4 RAB11FIP1 ARFGEF3 PIGR GABRP F3 FCGBP VSIG2 NIBAN1 ADGRF1 FAM107B SYTL2 STEAP4 BPIFB1 CDC42EP5 XBP1 NHERF2 DCLRE1C CCDC80 FOLR1 ADIRF TOX3 LGALS3 CYB5A RIMS1 SLC60A1 SULT2B1 SCGB1A1 SLPI RDH10 TMEM45B CD55 FBP1 S100P GAN ASRGL1 ABLIM1 B4GALT5 FAM3D DEGS2 TMSB4X BCAS1 RNF152 LMO7 VMO1 CDKN1C ST6GALNAC1 CREB3L1 CXCL17 UPK1B ELAPOR1 CRACR2B KRT7 SGK1 ANKRD36C PRKAR2B PTGFR SERPINB3 PLAC8 MLPH CP LRRC26 SLC12A2 AGR2 LMTK3 CYP2F1 CAPN8 MESP1 CLDN4 CHL1 EPS8L1 TCN1 DHRS9 SLC26A2 GOLM1 AQP5 ALCAM PRSS23 SLC44A4 MSMB LCN2 RAB37 FER1L6 SOX4 FUT6 ID4 LIPH SCGB3A1 ARHGDIB GCHFR SLC31A1 TFCP2L1 STARD10

Column: NIHMS1810045-supplement-07.xlsx-Club-gene
Caption: both cell types. In both HBE and HNE datasets (Fig. S2, Table S3 and **S4**)
Genes (47): NOTCH3 ATP12A TRIM7 SERPINB4 DAPL1 KRT4 TMEM40 CLCA2 TXN ABCG2 CSTB LY6D PI3 GSTA1 NRARP GPX2 LYPD3 S100A9 S100A14 SERPINB3 GSTA4 TMPRSS11D KLK11 DSP CTSC RHOV SERPINB13 SPINK5 MT1X CHP2 CLCA4 SAT1 GLTP MYEOV HES4 SERPINB1 AQP3 ZNF750 PKP1 ALDH3B2 CSTA SPRR1B S100A16 SCGB1A1 EPAS1 JAG1 CCND1

Column: NIHMS1810045-supplement-07.xlsx-Basal-gene
Caption: both cell types. In both HBE and HNE datasets (Fig. S2, Table S3 and **S4**)
Genes (141): MT1E TP53AIP1 COL18A1 C1R MSN AMOTL1 DST CCN1 TYMP ALDH3A1 IGFBP2 KRT15 LDHA NGFR FOXQ1 JAG2 RASSF6 APCDD1 LTB4R WNT10A FAT2 TNS1 MARVELD1 ABCC3 EGR3 SNCG IGFBP6 COL12A1 SLC7A5 KRT17 WNT4 LGALS1 CCND2 TENM2 ANKH HBEGF LAMB3 S100A14 DLK2 PHLDB1 DKK3 S100A2 FHL2 PRNP FAT1 SNCA PDPN TIMP1 CBLB CA12 SNAI2 MMP28 CD109 PLP2 ITGB4 TUBB6 COL17A1 TNC SLC1A3 GJA1 ENO1 TNS4 ITGA3 SERPINF1 ELN COL7A1 FLNA CTSV ATP1B3 ZFP36L2 LOXL4 SHC1 NRP1 G0S2 DSC3 CCDC3 AP2B1 LGALS7B CALD1 BCAM KRT14 CAVIN1 TPM2 CTNNAL1 SEMA5A TINAGL1 KRT5 TSLP IFITM3 MXRA5 TGM1 ITGAV CAV1 GPNMB SFN IL18 ITGB1 SESN3 DLL1 MRC2 CKB VSNL1 TP63 LFNG DSG3 PHLDA1 FSCN1 LAMB1 CAVIN3 RBBP8 C1QTNF12 CYP26A1 SULT1E1 LAMA3 LTBP4 SCD TGFBI MCAM IKBIP GCLC MYC FST CPA4 TXNDC17 LGALS7 SYNPO2 TNS3 SH3BGRL3 FGFBP1 MT2A KRT6A ITGA6 GPR155 PLTP PALMD KLK10 CD44 S100A10 AKR1B10 TNFRSF12A SERPINB5
